Paper: PMC9597318
Source: Rummagene, which extracts columns of genes from supplementary tables. Genes are given as human symbols even where the study used another organism, and not in the table's order.

Column: DataSheet1.DOCX-0-Genes
Caption: Click here for additional data file
Genes (92): FLVCR1, FLVCR2, MFSD1, MFSD11, MFSD12, MFSD2A, MFSD2B, MFSD6, MFSD6L, MFSD8, SLC16A1, SLC16A10, SLC16A11, SLC16A12, SLC16A13, SLC16A14, SLC16A2, SLC16A3, SLC16A4, SLC16A5, SLC16A6, SLC16A7, SLC16A8, SLC16A9, SLC17A1, SLC17A2, SLC17A3, SLC17A4, SLC17A5, SLC17A7, SLC17A8, SLC17A9, SLC18A1, SLC18A2, SLC18A3, SLC22A1, SLC22A10, SLC22A11, SLC22A12, SLC22A13, SLC22A14, SLC22A15, SLC22A16, SLC22A17, SLC22A2, SLC22A23, SLC22A25, SLC22A3, SLC22A4, SLC22A5, SLC22A6, SLC22A7, SLC22A8, SLC22A9, SLC2A1, SLC2A10, SLC2A11, SLC2A12, SLC2A13, SLC2A3, SLC2A4, SLC2A5, SLC2A6, SLC2A7, SLC2A8, SLC2A9, SLC33A1, SLC33A2, SLC37A1, SLC37A2, SLC37A3, SLC37A4, SLC43A1, SLC43A2, SLC43A3, SLC46A1, SLC46A2, SLC49A3, SLC61A1, SLC67A1, SLC67A2, SLC75A1, SPNS1, SPNS2, SPNS3, SV2A, SV2B, SV2C, SVOP, SVOPL, UNC93A, UNC93B1
